Paper: PMC11927434
Source: Rummagene, which extracts columns of genes from supplementary tables. Genes are given as human symbols even where the study used another organism, and not in the table's order.

Column: jitc-13-3-s003.xlsx-Table_S3-Unnamed_1
Genes (20): ABCA10, APC, ARID1A, B2M, BCOR, BNC2, CDH1, CTNNB1, ERBB2, ERBB3, HLA-B, KRAS, MACF1, MUC6, NF1, PIK3CA, RHOA, RNF43, SMAD4, TP53

Column: jitc-13-3-s003.xlsx-Table_S7-Table_S7
Genes (10): ADORA2A, BLM, CCL20, CD3E, CD5, CD74, GLS, HLA-E, ITGAL, RPL23

Column: jitc-13-3-s003.xlsx-Table_S8-Table_S8
Genes (5): MLH1, MSH2, MSH6, PMS2, PTPRC
